Paper: PMC9553849
Source: Rummagene, which extracts columns of genes from supplementary tables. Genes are given as human symbols even where the study used another organism, and not in the table's order.

Column: 11356_2022_Article_21154.nxml--Animal
Caption: (n = 7) at the end of a 2-month experiment are presented in Tables **3**  BPA concentrations found (µg/kg) in the control group of rams (n = 7)K1K2K3K4K5K6K7
Genes (5): KRT7 KRT3 KRT5 KRT1 KRT4
